Paper: PMC13779319
Source: Rummagene, which extracts columns of genes from supplementary tables. Genes are given as human symbols even where the study used another organism, and not in the table's order.

Column: v1.xml-Table_2-Node_name
Genes (10): BCL3, CEBPD, S100A8, CSTA, PLAUR, FPR1, ANXA3, CXCL1, S100A12, S100A9
